Source: Rummagene, which extracts columns of genes from supplementary tables. Genes are given as human symbols even where the study used another organism, and not in the table's order.

Genes (8): RPS13 RPS15 RPS16 RPS17 RPS18 RPS19 RPS20 RPS21
Column: 12906_2024_4586_MOESM1_ESM.docx-1-Sample_Code

Paper: PMC11264683
